Paper: PMC4639732
Gene lists read by software from the paper's tables and supplementary files (Rummagene). Names were converted to human gene symbols, whatever the organism studied; row order is not kept.

Column: srep16466.nxml--Gene_Name
Caption: investigate gene expression of TLR 1–10, RIG, RAGE, IL-1R1, α-SMA, collagen I/III and fibronectin (**Table 1**)  List of PCR primersTLR1TLR2TLR3TLR4TLR5TLR6TLR7TLR8TLR9TLR10IL-1RRAGERIG-1Rα-SMACollagen ICollagen IIIFibronectin
Genes (10): TLR7, TLR8, TLR1, TLR3, TLR9, TLR10, TLR2, TLR5, TLR4, TLR6
